Paper: PMC13403214
Source: Rummagene, which extracts columns of genes from supplementary tables. Genes are given as human symbols even where the study used another organism, and not in the table's order.

Column: ADVS-9999-e21373-s001.docx-1-Gene; ADVS-13-e21373-s001.docx-1-Gene
Genes (33): PAX6, CFTR, F8, GCLM, F10, NQO1, SOX1, GATA4, TBP, CD68, AQP1, SOX17, F2, SERPINA1, FOXA2, EOMES, MIXL1, GCLC, F7, GPX1, COL1A1, NANOG, ALCAM, SLC10A2, POU5F1, IL6, CYP3A4, LYVE1, ALB, HNF4A, F5, KRT7, PECAM1
